Paper: PMC9872035 (part 2 of 4)
Source: Rummagene, which extracts columns of genes from supplementary tables. Genes are given as human symbols even where the study used another organism, and not in the table's order.

Column: Table4.XLSX-hsa-miR-136-3p-Gene_Symbol
Caption: Click here for additional data file
Genes (19): AMMECR1, CADM1, ICE1, JRKL, KRTAP6-3, MEGF10, MEPE, PDE1C, PHF21B, PLEKHA1, RNFT1, SCP2D1, SHROOM2, SNTB2, TAB2, TGFB2, TOR1AIP2, VASN, ZNF292

Column: Table4.XLSX-hsa-miR-143-5p-Gene_Symbol
Caption: Click here for additional data file
Genes (210): AAGAB, AASDHPPT, ABCG2, ABHD10, ABR, ADCY1, ADGRF4, ADRA1A, ADRB1, AKAP4, AMMECR1L, ANKRD11, ARID4B, ARL8B, ASCC1, ASF1A, ASIC2, ATXN7L1, BBOF1, BMP2K, BSPRY, BTBD2, BTN2A2, C5orf24, CADPS, CARD10, CASK, CCDC120, CD38, CDC42BPB, CDK1, CDK12, CDK14, CGN, CITED2, CLASP2, CLSPN, CORO2A, CRYBG3, CTRL, CYP20A1, DDX3X, DPH3, DYRK1A, ELAVL4, EMC2, EOGT, ERP27, ESCO1, ESRRG, ESYT1, FAM111B, FAM81A, FERRY3, FEZ2, FMNL3, FMR1, G3BP2, GATAD2B, GLCE, GLRA2, GPAM, GPR85, GREM2, HACD4, HAS3, HBS1L, HIF1A, HIPK2, HMGA2, HYCC1, IKZF2, IRS1, ISL1, IVD, JDP2, JOSD1, JPT1, KAZN, KBTBD2, KCNJ2, KCNK9, KCNV1, KDM2B, KIAA0319L, KMO, KPNA1, LAMP1, LAPTM4A, LARP4, LRCH1, LY9, MACO1, MAP3K11, MAP3K12, MAP3K2, MAP3K20, MAP3K4, MAP3K7CL, MAT2A, MEMO1, MIER3, MINDY2, MKKS, MMD, MPHOSPH9, MR1, MRAP2, MSI2, MTURN, MYLIP, NELL2, NHS, NPLOC4, NPNT, NUAK1, PCNX1, PDE8A, PDS5A, PDX1, PIK3CA, PLA1A, POGZ, POLR3D, POU3F3, PPM1L, PPP2CA, PPP3R1, PRP4K, PTHLH, PTPN4, PURG, RAB12, RAB6B, RAD21, RALGPS1, RAP2C, RAPGEF6, RASAL2, RBAK, RBPJ, RC3H1, RCOR3, RHOQ, RNF44, RORA, RPL36A, RYR3, SACS, SATB1, SCN5A, SCN8A, SELENOT, SESN3, SGCZ, SIX4, SKI, SKIDA1, SLC25A46, SLC35D3, SLC36A1, SLC45A4, SLC49A4, SLC7A2, SNX3, SPTBN1, ST3GAL5, STAT1, STK38L, STMN1, STPG1, STRN, SUMF1, TANC2, TAX1BP1, TBPL1, TEAD1, TEX2, TFB1M, TFDP1, THRA, THY1, TM4SF18, TMCC1, TMEM260, TOMM70, TOPORS, TPPP, TRIM9, TTC38, TTC4, UBE2Q2, UNC80, USP14, VSNL1, VWC2L, WBP11, WDR37, ZBTB18, ZC3H12C, ZFP36L1, ZNF138, ZNF367, ZNF385A, ZNF460, ZNF493, ZNF626, ZNF780B, ZNF85, ZNRF2

Column: Table5.XLSX-hsa-miR-301b-Gene_Symbol
Caption: Click here for additional data file
Genes (569): AAK1, ABCB7, ABCC5, ABCE1, ABHD3, ABRAXAS2, ACBD3, ACBD5, ACSL1, ACSL4, ACVR1, ADAM12, ADCY1, ADGRB3, AGFG1, AGO1, AGO4, AKAP1, AKAP11, AKIRIN2, ALDH3A2, ANKIB1, ANKRD13C, APCDD1, APPL1, AR, ARAP2, ARFGEF1, ARHGAP1, ARHGAP12, ARHGAP21, ARHGEF26, ARHGEF4, ARID4B, ARL6IP1, ARX, ASXL2, ATG14, ATG16L1, ATP12A, ATP6V0E1, ATP6V1B2, ATXN1, B4GALT5, BAG5, BAHD1, BCO1, BHLHE40, BHLHE41, BLCAP, BMP3, BMPR2, BPTF, BRWD1, BRWD3, BTAF1, BTBD10, BTBD3, BTBD7, BTF3L4, BTG1, C12orf75, C1S, C2orf15, CALM2, CAMSAP2, CAMTA1, CAPRIN2, CASD1, CBFB, CBLB, CBX6, CBY1, CCDC126, CCDC6, CCNY, CD2AP, CD69, CDK19, CDS1, CENPO, CEP120, CEP170, CFL2, CGGBP1, CHD5, CHIC1, CHMP3, CHRM2, CHST1, CIT, CLCN3, CLCN5, CLCN6, CLIP1, CLTC, CMPK1, CMYA5, CNOT4, CNOT6, CNOT7, COX8C, CPEB1, CPEB2, CPEB3, CRACD, CREB5, CSMD1, CTSK, CUL3, CYLD, CYP2U1, CYSLTR1, DAAM1, DAD1, DARS1, DCAF8, DCBLD2, DCP2, DCUN1D3, DDX6, DENND10, DENND4C, DEPDC1, DGKE, DGKH, DHX8, DIAPH3, DICER1, DIP2A, DIP2C, DLC1, DLG2, DLG5, DLL1, DNAJC16, DNAL1, DOCK3, DPYSL2, DSEL, DSG1, DYNC1LI2, DYNLL2, EBF3, EDN1, EFR3A, EGLN3, EIF4E2, ELK3, EMX2, ENAH, ENDOD1, ENPP4, ENPP5, EOGT, EPC2, EPS15, ERBIN, ERC1, ERCC4, EREG, ERP44, ESR1, EXOC5, FAM43A, FASTK, FAT3, FBXO28, FBXO48, FERMT2, FIBIN, FLI1, FMC1, FMR1, FOSL1, FOXF2, FRMD6, FRZB, FSD1L, FSTL5, FUT9, FYCO1, FYN, FZD6, G0S2, G3BP2, GADD45A, GAREM1, GGA1, GJA1, GMNC, GPR158, GPR65, GTF2H1, HBP1, HCFC2, HECA, HECW2, HEG1, HIVEP2, HOXA3, HOXD1, HPRT1, HS3ST5, HSPA8, IER3IP1, IGF1, IGSF3, IKZF5, IL15, IL1RAP, IMPDH1, ING2, INHBB, INO80, INSIG1, IRF1, ITGB8, ITPR1, ITPRIPL2, JADE1, JARID2, JMY, KATNBL1, KBTBD8, KCNA4, KCNJ10, KCNK10, KDM2A, KIAA1191, KIAA1217, KIF13A, KLF3, KLF7, KLHL3, KMT2C, KRT23, KRTAP26-1, LCLAT1, LCORL, LDAF1, LDLR, LDLRAD4, LGALSL, LIPA, LMLN, LONRF1, LONRF3, LPGAT1, LRIG1, LRP12, LRP2, LRP4, LRP6, LRP8, LRRK2, LRRTM2, LSMEM1, LY75, MACIR, MAF, MAP3K12, MAP3K20, MAP3K9, MAPK1, MASTL, MAT2B, MB21D2, MBD2, MBNL1, MBNL3, MCTP1, MDFIC, MDM4, MECP2, MED12L, MEMO1, MEOX2, MET, MFF, MFSD6, MID1IP1, MIER1, MIER3, MIGA1, MIGA2, MLLT10, MLLT6, MMGT1, MOG, MPHOSPH9, MSMO1, MTCL1, MTMR10, MTMR9, MYBL1, MYT1L, NABP1, NACC2, NALF1, NCKAP5, NECTIN3, NEUROD1, NEUROG1, NEXMIF, NFIA, NFIB, NHLH2, NIBAN3, NKAPD1, NMUR2, NPAT, NPEPL1, NPNT, NPTN, NR3C2, NRBF2, NSD3, OSBPL6, OTUD3, OTX2, PAK6, PAN3, PCDH15, PCDHB4, PCNX1, PDCD1LG2, PDE3B, PDIK1L, PDZD11, PELI1, PEX5L, PGM2L1, PHACTR2, PHAF1, PHF12, PHF14, PHF20, PHF3, PIGA, PIGS, PIK3C2A, PIK3CB, PIKFYVE, PIP4P1, PIP4P2, PLAA, PLCB1, PLEKHF2, PMEPA1, POGZ, POP7, POU3F2, POU4F1, PPARG, PPFIA2, PPP1R15B, PPP6R1, PPP6R2, PRKAA1, PRKD3, PRUNE2, PSAP, PSD, PTGES3, PTP4A1, PTPN4, PTPRD, PTPRG, PURG, PXDN, PXK, PXYLP1, QKI, R3HDM1, RAB12, RAB14, RAB30, RAB5A, RAB9B, RACGAP1, RAD51B, RAI2, RALA, RALBP1, RALGPS2, RAP2C, RAPGEF4, RASA1, RASD1, RASGEF1A, RASSF2, RBBP8, RBM25, REEP1, RFX7, RLIM, RNF145, RNF216, RNF38, RO60, ROBO2, RPS6KA5, RRAGD, RTCA, RTN1, RUNDC1, RUNX2, RUNX3, SALL3, SAMD8, SAMTOR, SAR1B, SATB2, SBF2, SBNO1, SCUBE3, SECISBP2L, SEL1L3, SERBP1, SERINC3, SESTD1, SETD7, SFMBT1, SH3D19, SHANK2, SIX4, SKIDA1, SKP1, SLAIN1, SLC12A5, SLC2A4RG, SLC35D1, SLC44A1, SLC6A6, SLC9A2, SLF2, SLMAP, SMAD4, SMAP1, SMARCD2, SMOC1, SMOC2, SNAP25, SNAP47, SNIP1, SNPH, SNX2, SNX27, SNX31, SNX5, SOCS5, SOCS6, SON, SOS2, SOX4, SPART, SPATA2, SPEN, SPHK2, SPIRE1, SPOCK1, SPOPL, SPRED1, SPTY2D1, SRSF2, ST18, ST8SIA3, ST8SIA5, STEAP4, STIM2, STK33, STON2, STX6, SULF1, SUN2, SYBU, SYT6, SZRD1, TACC2, TAF4B, TAFA1, TANC2, TBL1XR1, TCIM, TENT2, TENT5B, TES, TESK2, TET3, TEX2, TFCP2L1, TGFBR1, TGFBR2, THOP1, THSD7A, TLCD3A, TMEM170B, TMEM250, TMEM50B, TMEM9B, TMOD1, TMOD3, TNF, TNRC6C, TOB2, TOGARAM1, TRERF1, TRIM2, TRIM23, TRPC3, TSC1, TSEN34, TSHZ1, TSPOAP1, TTYH3, UBA3, UBB, UBE2D2, UBE2W, UBE3B, UBXN2B, ULK2, UNC13A, USP13, USP28, USP33, USP6, USP8, VCF1, VGLL4, VPS13D, VPS37A, WDFY3, WDR20, WDR33, WDR47, WEE1, WNK1, WNT1, YTHDF2, YY1, ZBTB18, ZBTB20, ZBTB35, ZBTB4, ZCCHC14, ZDHHC23, ZEB2, ZFP91, ZFPM2, ZFYVE26, ZFYVE9, ZHX1, ZIC5, ZMAT3, ZNF107, ZNF217, ZNF3, ZNF451, ZNF555, ZNF594, ZNF609, ZNF614, ZNF684, ZNF800, ZNF853, ZNF862, ZNRF3

Column: Table5.XLSX-hsa-miR-135a-Gene_Symbol
Caption: Click here for additional data file
Genes (92): ACIN1, ADAM10, ADNP, ASPN, ATP23, ATP2B4, BCL11A, BICD2, BRWD1, CAPS2, CCDC39, CLDN20, COL10A1, CREBL2, DONSON, EBF3, EFNA5, ELMOD2, GTF2A2, GTPBP2, GTSE1, HACD3, HNRNPR, ICOS, IFNLR1, KCNC3, KCNS1, KDM7A, KIAA0232, KICS2, KIF16B, KMO, LILRB2, MBD6, MICALL2, MSL1, MSL2, MYEF2, NAALADL1, NAP1L1, NECTIN2, NUCLEOLIN, OPN3, P2RY13, PDCD4, PDZRN3, PGM2L1, PIP4K2C, PISD, PLPBP, PPCDC, RAB3B, RIBC1, ROBO1, RUFY2, SDK1, SHISA9, SIRPB1, SIX4, SLC22A10, SLC24A2, SLC45A2, SLC9A4, SLC9C1, SMU1, SNX5, SUPT6H, SYNM, TEK, TIMM23, TOP1, ULBP1, VGLL2, VPS45, WDR26, XKR9, ZBTB38, ZFAND5, ZNF117, ZNF138, ZNF208, ZNF253, ZNF257, ZNF493, ZNF506, ZNF676, ZNF680, ZNF716, ZNF730, ZNF732, ZNF737, ZNF99

Column: Table5.XLSX-hsa-miR-1305-Gene_Symbol
Caption: Click here for additional data file
Genes (877): AAK1, ABCD2, ABTB3, ACACA, ACACB, ACOT9, ACVR2A, ACVR2B, ADAMTS5, ADCYAP1, ADD3, ADH4, ADH7, AEBP2, AGK, AGTPBP1, AHR, AK4, AK7, AKAP11, ALAD, ALG10B, ALS2, AMACR, AMBN, AMD1, AMFR, ANKDD1A, ANKRD13C, ANKRD30A, ANO5, ANXA4, AP1S2, APOLD1, APPL1, AR, ARFGEF3, ARFIP1, ARHGAP5, ARHGEF7, ARID4B, ARL5A, ARL6IP6, ATG12, ATG4C, ATOSA, ATP11C, ATP2A1, ATP6V0A2, ATP7A, ATP8A1, ATRNL1, ATXN1, ATXN7, ATXN7L1, AZI2, B3GALT2, B3GNT5, B3GNT8, BANK1, BBX, BCL6, BCLAF1, BCLAF3, BDNF, BLOC1S6, BNC2, BPNT2, BRWD3, BZW1, C10orf88, C15orf40, C17orf100, C18orf54, C18orf63, C1orf174, C1orf21, C1orf52, C21orf91, C22orf39, C5orf22, C8orf44-SGK3, CACNA2D1, CACNB4, CAMSAP2, CASQ2, CAT, CAV1, CBFB, CCDC126, CCDC18, CCDC186, CCDC50, CCDC90B, CCN2, CCNYL1, CCSAP, CD109, CD164, CD1D, CD59, CDC14B, CDC20B, CDH6, CDIN1, CDK12, CDK19, CDK6, CDKL1, CDYL2, CEP135, CEP170, CEP350, CEP41, CEP44, CEP63, CEP83, CFAP206, CGGBP1, CHD6, CHFR, CHIC1, CHL1, CHORDC1, CHP1, CHRDL1, CITED2, CLCN4, CLINT1, CLIP1, CLOCK, CLVS1, CLVS2, CNKSR3, CNOT4, CNOT6L, CNTLN, CNTN1, CNTN3, CNTN4, CNTNAP2, CNTNAP3, CNTNAP3B, COL11A1, COL25A1, COL8A2, COMMD2, COPA, COX15, CPEB2, CPSF6, CPSF7, CREBRF, CREBZF, CRLS1, CRTAP, CSAD, CSGALNACT2, CSTF2, CTBS, CTCF, CTDSPL2, CTH, CUL4B, CXCL11, CXCR2, CYP19A1, CYREN, DAAM1, DAZL, DBT, DCAF10, DCAF8L1, DCLK1, DCP1B, DCUN1D1, DDI2, DEK, DENND1B, DENND4A, DENND5B, DENND6A, DGKE, DGKH, DHX15, DIO2, DIPK2A, DLX2, DNAAF5, DNAH5, DNAJB9, DNAJC27, DOK6, DR1, DRC9, DTD2, DTWD2, DYRK1A, DYRK2, DZANK1, DZIP3, EAF1, EDEM1, EDIL3, EEF1AKMT2, EEF1E1, EEIG2, EFR3A, EGLN1, EHF, EIF2S1, ELAPOR2, ELK4, ELL2, ELMOD1, ELMOD2, ELOC, ELP4, EML4, EN2, ENAM, ENDOD1, ENPP5, ENTPD7, EP300, EPB41L5, EPHA3, ERC2, ERLIN1, ERMP1, ERO1A, ESCO1, ESCO2, ESM1, ESRRG, ETNK1, ETV5, EXD2, EXOC5, EXOC6, EYA3, EYA4, FA2H, FAM149A, FAM184A, FAM199X, FAM216B, FAM227A, FAM241A, FAM81A, FAN1, FANCF, FAR1, FAT3, FAXC, FBXO15, FCHO2, FGD4, FGG, FGL2, FKTN, FLRT2, FLRT3, FLT1, FLVCR1, FNBP1L, FNDC3B, FOXD4L3, FOXD4L6, FOXO3, FOXP1, FRMD6, FSTL5, FUBP1, FUT9, FZD3, G3BP2, GABRA4, GALNT1, GALNT3, GALNT7, GAN, GAS7, GASK1B, GCFC2, GCN1, GCNT1, GDA, GGCX, GHR, GID8, GK5, GLCE, GLRB, GMCL1, GNG2, GOLGA6L1, GOLGA6L6, GOLT1B, GPATCH2L, GPC6, GPR26, GPR37, GPR83, GPX8, GRIA4, GRIN2A, GTF3C3, GUCY1A2, HAPLN1, HASPIN, HCN1, HDAC9, HDHD2, HECTD2, HGF, HIPK1, HIVEP1, HMGA2, HMGB1, HMGCR, HMGCS1, HNMT, HNRNPUL2, HOOK1, HOOK3, HOPX, HP1BP3, HSPA4L, HTR7, HYCC2, ICE2, ID4, IDS, IFI16, IGF1, IGF2BP3, IGIP, IGSF3, IKZF5, IL17RD, IL23A, ILF2, INSC, IPO5, IPO7, ITFG2, ITGA1, ITGB1, ITGB6, ITPR2, JADE1, JADE2, JAG1, JAKMIP2, JCAD, JPH1, JRKL, KANSL1, KATNBL1, KBTBD11, KCNA1, KCNC1, KCNMA1, KCTD9, KDM7A, KIAA0825, KIF21A, KIF23, KIF3A, KIF3C, KIFBP, KITLG, KLF11, KLF12, KLF5, KLHL15, KLHL24, KLHL27, KLHL36, KLHL42, KPNB1, KRAS, LAMP2, LARP1, LARP4, LARP4B, LARP7, LAT2, LBH, LBR, LCORL, LDLRAD4, LLGL1, LNX2, LPAR1, LRCH2, LRRC18, LRRC49, LRRC58, LRRTM3, LYRM2, LYSMD3, LZTFL1, MAB21L1, MAB21L2, MACIR, MAFK, MAGEA4, MAGEH1, MAK, MAP10, MAP2, MAP7, MARK1, MATCAP2, MBD2, MBNL2, MCF2, MCTP2, MDFIC, MDM2, MDM4, MED4, MEGF10, MEI1, MEIKIN, MGAT4A, MGME1, MID1, MINAR1, MINDY2, MIOS, MIPOL1, MIS18BP1, MKRN1, MLLT3, MMP12, MOB1B, MOSPD1, MPRIP, MRFAP1, MRO, MS4A7, MSRB3, MTDH, MTFR1, MTMR6, MXI1, MYCBP, MYH11, MYO5A, NAA25, NAA30, NADK, NALF1, NAP1L3, NCKAP1, NDFIP1, NDUFAB1, NEBL, NECTIN1, NEK7, NETO1, NFATC3, NFIB, NIBAN1, NIPA1, NIPBL, NLGN1, NLRP3, NMU, NPAS3, NPAT, NPR3, NR3C1, NR4A2, NRBF2, NRIP1, NSL1, NUCKS1, NUS1, OCLN, ODF2L, ONECUT2, OPRM1, OR51E2, OSBPL11, OSTM1, P4HA3, P4HB, PABPC4L, PAIP1, PAIP2, PALM3, PAPOLA, PAPPA, PAPSS2, PARP11, PATJ, PAX9, PCBP1, PCDH15, PCDH9, PCDHB5, PCDHGA8, PCGF3, PCLO, PCMTD1, PDE5A, PDE6A, PDIK1L, PDK1, PDK3, PDS5B, PEX13, PFKFB3, PFN4, PGAP1, PGR, PGRMC2, PHC3, PHF14, PHIP, PHKB, PHLPP1, PHTF2, PIK3C3, PIWIL4, PKIA, PLCL1, PLCXD3, PLEKHA8, PLEKHF2, PLIN2, PLOD2, PLXDC2, PLXNA4, POGLUT1, POGLUT3, POLR1F, PPIE, PPM1A, PPM1E, PPP1CB, PPP2R2B, PPP2R3A, PPP3CA, PPP4R2, PRAME, PRCC, PREPL, PREX1, PRKAA2, PRKCB, PRKG1, PRM1, PROSER2, PROX1, PRPF4, PRRC1, PRSS23, PRTG, PSMC2, PSPC1, PTGER4, PTGR3, PTP4A1, PTPN11, PTPN4, PTPRC, PWP2, PWWP3B, PYGO1, QKI, QNG1, RAB21, RAB26, RAB27B, RAB30, RAB33B, RAB3C, RAB4A, RAB6D, RAD21, RAD54B, RADX, RAG2, RALGPS2, RAPGEF6, RASA1, RASA2, RB1, RBBP4, RBM41, RBM46, RBM47, RBM7, RBMS1, RBPMS, RCAN3, RCBTB1, RCHY1, RCOR3, REDIC1, REEP3, RELL1, REPS2, RERE, RFX3, RGS20, RGS4, RHOBTB1, RHOQ, RICTOR, RIMS2, RLIG1, RND3, RNF128, RNF138, RNF180, RNF24, RNMT, ROBO1, RORA, RPAP3, RPN2, RPP14, RRAGC, RSL1D1, RSPRY1, RSRC2, RTKN2, RTTN, RUNDC3B, RUNX1T1, SALL1, SALL3, SALL4, SAMD5, SAMD8, SAXO6, SCAF11, SCCPDH, SCGB2A2, SCOC, SEC11C, SEL1L, SELE, SEMA6D, SEPHS2, SEPTIN9, SERINC1, SERINC5, SERPINA7, SETD2, SETDB1, SFMBT2, SGK3, SH3KBP1, SIAH1, SKIC3, SKIDA1, SKIL, SLC17A8, SLC1A2, SLC23A1, SLC24A1, SLC24A4, SLC25A21, SLC25A24, SLC25A46, SLC25A5, SLC26A2, SLC2A13, SLC2A4RG, SLC33A1, SLC35A3, SLC36A4, SLC37A3, SLC45A4, SLC6A4, SLC71A1, SLC7A11, SLC7A14, SLCO5A1, SLITRK2, SLK, SLX4IP, SMAD4, SMAP2, SMC4, SORCS3, SOS1, SOX11, SOX9, SP3, SP4, SP8, SPATA13, SPATA4, SPDYA, SPINK2, SPON1, SPOP, SPOPL, SPRED1, SRGAP1, SRGAP2, SSBP2, SSX2IP, ST3GAL1, ST3GAL5, ST7, ST8SIA4, STAP1, STK17B, STRADB, STRBP, STRN, STRN3, STXBP4, STXBP5, SUB1, SYNPO2, SYT6, SYTL5, TAF4, TAF4B, TBC1D15, TBC1D4, TBC1D8B, TCHH, TCP11L1, TENM1, TENM3, TERF2IP, TET2, TFB2M, TGFB2, TGFBR1, THAP2, TIA1, TLCD4, TLK2, TLN2, TM7SF3, TMED7, TMEM106B, TMEM132B, TMEM167B, TMEM168, TMEM215, TMEM255A, TMEM263, TMEM33, TMEM65, TMEM69, TMPO, TMTC1, TMTC2, TMTC3, TMX1, TMX4, TNRC6B, TOR1AIP2, TP53, TP53INP1, TPRG1, TRABD2A, TRAM1, TRHDE, TRIM23, TRIM24, TRIM33, TRPC3, TSC22D1, TSFM, TSN, TSPAN12, TSPAN2, TSPYL1, TTC13, TUBB, TUBB2B, TXLNG, U2SURP, UBA5, UBE2D1, UBE2G2, UBE2H, UBE2K, UBE2W, UBN2, UBP1, UBQLN1, UBR3, UBXN2B, UCK2, UQCC6, USF3, USO1, USP13, USP15, USP45, USP46, USP51, UVSSA, VAPA, VAPB, VGLL3, VIRMA, VKORC1L1, VPS50, VWA2, WBP2NL, WDR36, WEE1, WIPI2, WNK3, WNT16, YAP1, YME1L1, YOD1, YTHDF1, ZBTB11, ZBTB20, ZBTB21, ZBTB4, ZBTB8A, ZC2HC1A, ZCCHC10, ZCCHC14, ZDHHC21, ZDHHC6, ZFAND6, ZFHX3, ZFHX4, ZFP28, ZFP91, ZFX, ZFY, ZHX1, ZIC4, ZIM3, ZMAT3, ZMYM2, ZNF12, ZNF140, ZNF263, ZNF264, ZNF280D, ZNF326, ZNF329, ZNF366, ZNF417, ZNF426, ZNF430, ZNF431, ZNF503, ZNF507, ZNF518A, ZNF519, ZNF555, ZNF557, ZNF662, ZNF714, ZNF718, ZNF721, ZNF780B, ZNF800, ZNF830, ZNF84, ZNRF2, ZSWIM6, ZXDB, ZZZ3

Column: Table5.XLSX-hsa-miR-31-Gene_Symbol; Table5.XLSX-hsa-miR-31-3p-Gene_Symbol
Caption: Click here for additional data file
Genes (108): AIFM2, AKAIN1, ARRDC3, AS3MT, B4GALT1, BACH1, BCL10, BTBD10, C18orf63, C6orf62, CCDC112, CCDC83, CD47, CDH13, CHMP4B, CMYA5, CREB5, CXorf38, DAPK1, DCUN1D2, DDHD2, DNAJB14, DNAJB7, DPYSL3, DSG3, EHBP1, ELAPOR1, ELAVL4, ELOC, EPB41L4B, FCHSD2, FOXG1, FRS2, FXN, GABBR2, GLP1R, GLRB, GPCPD1, GPHRB, GPR137C, GPR62, GRHL1, GRIN2A, HAUS4, HOXD1, HTR3E, IL15, ITCH, ITSN1, KCNK10, KIAA0232, KRT36, KRTAP3-3, LSM8, MAP3K7, MASP1, MBD4, MED12L, NAA25, NFIA, NKRF, NOS3, NT5DC1, PAFAH1B2, PARP11, PCP4, PIK3CG, PLCB1, PLEKHA8, PLEKHB2, PNP, POLR2K, PRDM1, PRSS23, PRXL2B, RAI14, RBM8A, RCOR1, RHOXF2, RHOXF2B, RXFP1, SEC31A, SEPTIN10, SHCBP1, SIPA1L2, SLC10A7, SLC26A7, SLC6A11, SNRK, SPATA6, SRD5A3, STAT3, SYBU, TACC2, TDP1, TENT5A, TRIT1, UBE2H, USP9X, VAT1L, VPS13A, WDR45B, ZDBF2, ZMYM2, ZMYM5, ZNF175, ZNF208, ZNF236

Column: Table5.XLSX-hsa-miR-96-Gene_Symbol
Caption: Click here for additional data file
Genes (155): ACSL3, ADCYAP1, AGL, AK5, ALG6, ANKDD1B, ARHGAP44, ARL13B, ASPA, ATRNL1, B3GALT6, BBC3, BLZF1, C1orf105, CA8, CACNB4, CALHM4, CCDC89, CCNC, CD302, CDC50A, CDK14, CEP57, CIBAR1, CLPTM1L, COL13A1, COPS6, CPLANE1, CREBRF, CREG1, CSPP1, CXCL3, CYB5R4, DGKB, DISC1, DNAJC6, DPY30, EIF5A2, ELOVL6, EPHA5, EPM2A, FOXO4, GCM2, GFM2, GLRA2, GLYAT, GPR63, GTPBP10, H2AZ2, HLA-DPA1, HNRNPA0, HNRNPC, HOXC9, HTATIP2, INPP5F, IQGAP2, ITGAV, KATNBL1, KBTBD6, KITLG, LECT2, LRRC7, LY75-CD302, MAGEA2, MAGEA2B, MAP7D2, MAPK6, MIMS2, MINDY2, MORF4L1, MORF4L2, MSTN, NECTIN3, NEDD1, NEFM, NEK2, NFIB, NLGN1, NLGN4Y, NR1D2, NUDT4, OCLN, OGFRL1, ORC4, PCNP, PDCD2, PDE8A, PGAP1, PINK1, PIP4K2A, PLCB4, PNRC2, PRDM4, PRKAA2, PRR14L, PTBP2, PTN, RBM27, REDIC1, REEP3, REPS2, RERGL, RIT2, RORB, RPF2, RSU1, RWDD4, SATB1, SCN3A, SDHAF3, SDHD, SESN3, SFXN1, SFXN3, SGCZ, SHCBP1L, SKA2, SLC15A5, SLC22A10, SLC38A1, SLC6A15, SMC2, SMURF2, SPATA9, SPCS3, SPDL1, ST6GALNAC2, STAU2, STXBP5L, SUCLA2, TBPL1, TCFL5, TECTB, TFG, TGS1, TMEM215, TMEM243, TMEM41B, TOB2, TRIM29, TSHZ2, TTBK2, TTL, UBE2D3, UGT2B28, VBP1, VSX1, WASF3, WDFY3, WDR11, WDR47, ZBTB2, ZGRF1, ZNF665, ZNRF3

Column: Table5.XLSX-hsa-miR-1228-Gene_Symbol
Caption: Click here for additional data file
Genes (158): AAK1, AFP, ALX4, ANKS4B, AP4S1, ARB2A, ARHGAP21, ARID1A, ARID1B, ARRDC4, ATN1, ATP8A2, B3GAT3, BAHCC1, BID, BMP7, CBX5, CBY2, CD36, CDH10, CDIN1, CEBPG, CEP41, CHRNA5, CLDN10, CLIP1, CLIP4, COXFA4, CPEB4, CRHR2, CTCFL, CUX1, DARS2, DDX3X, DHX40, DNMT3B, DZIP1, EIF4G2, EPHX2, F13A1, FAM20B, FAM90A1, FHIT, FUS, GLRA2, GNAQ, HOXA4, HOXC4, HS3ST3B1, IGDCC3, IRX2, ITGA1, JAKMIP3, KCNQ2, KLK3, KLRD1, KRT72, LAMP2, LAMTOR3, LBH, LMAN1, LRIF1, LRPAP1, LURAP1L, MAL2, MASTL, MECP2, MFNG, MOAP1, MYLK3, NAA15, NBPF12, NBPF14, NBPF20, NBPF8, NBPF9, NEUROG2, NFIA, NOP14, NRG1, NRIP1, NRXN1, OPALIN, ORAI2, P2RX2, PAFAH2, PAPPA2, PDE10A, PDK3, PERP, POLR1G, POU2F1, POU2F3, PPP2R2D, PRICKLE1, PRMT6, PRR7, PRRG1, PTPN1, RAB6B, RABGEF1, RAP1A, RASA4, RASGEF1A, RFK, RSBN1, SCAI, SCP2, SDHA, SEPTIN6, SERBP1, SKIDA1, SLC39A8, SNAPC1, SNRNP48, SOCS6, SPRED1, SS18, SSC5D, STXBP5, TAB2, TBC1D5, THAP1, THRA, THUMPD3, THYN1, TIPE3, TJP1, TLX2, TMEM179, TMEM219, TNS3, TOR1AIP1, TPCN1, TPT1, TRPC5OS, TSC1, TSTD3P, TTBK2, UBE2D2, UBE2K, UBN1, UBR3, UBXN4, USP1, USP29, VAPA, VMA22, VPS13C, WIPF2, WTAP, ZBTB44, ZC3H12B, ZFHX4, ZNF2, ZNF345, ZNF451, ZNF554

Column: Table5.XLSX-hsa-miR-375-Gene_Symbol
Caption: Click here for additional data file
Genes (83): APBB2, ATP1B1, ATXN7, BAHCC1, BEND6, CASZ1, CCN2, CDH20, CDKN2AIP, CENPM, CEPT1, CLEC5A, CNIH4, CPNE8, CREBZF, DIP2C, ELAVL4, ELK4, GATA6, GOLPH3, GPR61, GRIK2, GTF2A1, GUF1, HNF1B, HOXD3, ITPRID1, KCNAB1, KLF4, KLF5, KMT2A, KRTAP1-3, LDHB, LPAR4, LRAT, MGAT4A, MIER3, MMD, MUC15, MXI1, NALF1, NFIX, NLGN3, NLK, PLEKHA3, POC1B, POU2AF3, POU3F1, PTPN4, QKI, RASD1, RB1CC1, RBPJ, RLF, RNF139, RNGTT, SBSPON, SEC23A, SGK3, SIPA1L2, SLC16A2, SLC9A6, SNAP91, SOCS5, SPAG9, SPINK13, SPOCK1, SSTR1, TCF12, TNPO3, TSC1, TSHZ2, UBE2E2, UBE3A, USP32, WBP1L, XAF1, ZBTB20, ZFHX4, ZFP36L2, ZIC1, ZNF326, ZRANB1

Column: Table5.XLSX-hsa-miR-182-Gene_Symbol
Caption: Click here for additional data file
Genes (150): ACYP1, AFG2A, AGGF1, AGPAT3, ALDH1A2, AMMECR1, ANGPTL7, ANKRD29, ANKRD50, ARID5B, ARL4C, ATP8A2, ATRNL1, B4GALT1, BDKRB2, C5orf47, CADM1, CALCRL, CARD16, CASP3, CATSPERT, CCDC93, CCNL2, CDK19, CELF2, CLINT1, CLVS1, CNOT7, COX18, CPA4, CREM, CRIM1, CXXC5, CYCS, DIO1, DOCK9, DTNA, EFNA5, EIF4H, ENTPD4, ERO1A, FAM107B, FAM222B, FAM78B, FAT1, FAXC, FBXO45, FEZ2, FLI1, FOXN4, FRMD5, FRMD6, FRMPD4, FUT9, FYCO1, G6PC2, GABRA1, GALNT1, GINS3, GIPC3, GP5, GSK3A, HDHD2, HERC4, HLA-A, HLA-DQA1, HS2ST1, HTR1F, ICA1L, IKBIP, IL6ST, IRS1, ISCA1, ISCU, KLHL15, LEPROT, LSM14B, LTBP2, MATR3, METTL4, MRPL13, MTX3, MYO1D, NAA30, NAP1L1, NBR1, NCAPG, OGG1, ONECUT2, PAPOLA, PCDH17, PERP, PHACTR1, PHACTR2, PIK3C2A, PLA2R1, PLEKHA5, PLEKHS1, POLM, POU2F1, PPIE, PPM1A, PPTC7, PRICKLE3, PWWP3B, PYROXD1, RALGPS1, RAPGEF6, RBM46, RBMS3, RHOJ, RNF6, RPS6KA6, RREB1, SALL2, SAR1A, SDC1, SLC16A10, SLC25A24, SLC30A4, SLC39A10, SLC39A11, SLC67A2, SLC9B2, SMIM12, SMLR1, SNX29, SOCS7, SVOP, SYN1, TMEM164, TMEM26, TNC, TOR1A, TPM3, TRAK1, TRIM44, TTC13, UBN1, VAMP3, WDR26, XIAP, ZBTB40, ZFP36L2, ZNF281, ZNF441, ZNF622, ZNF800, ZNHIT6, ZPBP2

Column: Table5.XLSX-hsa-miR-449b-Gene_Symbol
Caption: Click here for additional data file
Genes (230): ACTN1, ACTR2, ACVR2B, ADAP1, ALKAL2, ANKRD42, ANP32B, AR, ARHGAP19, ARHGAP24, ATP6AP1, ATP8A2, BLOC1S5, BLTP1, BMAL2, BMPER, BMPR2, C6orf141, CADPS, CAMK2A, CAMK4, CAMKV, CAP2, CBL, CCNI, CDC37L1, CDH8, CELF2, CISD2, CLDN1, CLDN10, COL12A1, COL5A1, COLEC12, CREBRF, CSRNP3, DDC, DEPP1, DGKH, DLX3, DNER, DOCK3, DOCK5, DYNC1LI2, EIF4E, EML4, EPHA7, EXTL3, FGF13, FOXD2, FRAT1, FTO, FXYD6, FZD10, GABARAP, GAP43, GARIN1A, GHR, GLCCI1, GNA13, GNAZ, GPR137C, GPR161, GRID2, GRIK2, HIPK3, HMGA2, IFNE, IP6K1, IPO8, IRS1, KCNJ15, KDM4B, KIAA1549L, KIF1B, KMT5B, KPNA1, KSR2, LAMP2, LCE1C, LPL, LRP8, LST1, LTBP3, MAFG, MDGA2, METTL14, MMGT1, MMP2, MSI2, MSL1, MTF2, MYO1E, NCAM2, NFAT5, NKX2-2, NOP9, NPFFR2, NPPC, NR2C2, NSF, NSG2, NTPCR, NTRK3, P4HA2, PCDH11X, PCDH11Y, PCDHA1, PCDHA10, PCDHA11, PCDHA12, PCDHA13, PCDHA2, PCDHA3, PCDHA4, PCDHA5, PCDHA6, PCDHA7, PCDHA8, PCDHA9, PCDHAC1, PCDHAC2, PDGFC, PELO, PHACTR4, PHF20L1, PIGF, PIGU, PIGX, PLD3, PLEKHA2, PLK2, PLXNA1, POGZ, PPP2R5C, PPP3CB, PRKACB, PRMT8, PTEN, PTPN11, PTPN9, PTPRJ, PURB, RAB1A, RALGAPB, RB1CC1, RCBTB2, RHEB, RIMS2, RNF38, RPL22, RSBN1, RWDD1, SAYSD1, SCAI, SEMA6D, SEPTIN11, SFTPA1, SFTPA2, SLA2, SLC17A5, SLC26A2, SLC38A10, SLC39A10, SLC43A2, SLC5A12, SLC6A11, SLITRK3, SMAD4, SMIM29, SNCA, SORT1, SOX9, SPIN3, SPRY1, SRBD1, SRSF11, SRSF3, STARD3NL, STON2, STXBP6, TAGLN2, TARDBP, TENM2, TET3, THRB, TM9SF2, TMCC1, TMEM178B, TMEM213, TMEM220, TMEM248, TMEM255A, TMEM65, TSLIG3B, TSNAX, TSPYL1, TTC33, TTK, U2SURP, UBA6, UBE2D4, UBFD1, UBTD2, UCP3, UPRT, VANGL1, VSIG10, WASL, WDR35, WDR6, WDR7, XPO4, YLPM1, YWHAZ, ZBTB25, ZDHHC21, ZDHHC23, ZDHHC9, ZEB1, ZMYM2, ZMYND11, ZNF17, ZNF385B, ZNF451, ZNF518A, ZNF548, ZNF558, ZNF711, ZSWIM5

Column: Table5.XLSX-hsa-miR-1290-Gene_Symbol
Caption: Click here for additional data file
Genes (451): AADACL4, AASS, ABCC4, ACER3, ACKR4, ACSL4, ACVR2A, ACYP2, ADAMTS18, ADAMTS8, ADARB2, ADH1A, ADH1C, AGAP1, AKAP7, AMMECR1, ANK2, ANKRD13C, ANKRD42, ANTXR1, ANTXR2, AP3S1, AP5B1, APOBEC4, APPBP2, ARHGAP17, ARHGEF26, ARID4B, ARL4C, ASXL3, ATF1, ATF7IP, ATP7B, BACE1, BBS9, BBX, BCCIP, BCL7A, BECN1, BEGAIN, BEND4, BEND7, BKGD, BPTF, BRWD1, BTG2, C10orf88, C1orf52, C20orf173, C6orf120, CACNB4, CALCR, CAMK2D, CAMK4, CAPN2, CBFA2T3, CBLL1, CCDC117, CCDC142, CCDC152, CCNA2, CCNG2, CD164, CD1E, CDH6, CDYL2, CERKL, CFAP92, CFTR, CHIC1, CHN2, CHUK, CISD1, CLIC4, CLOCK, CNOT7, CNTN6, COA8, COG5, COL8A1, COLEC12, CPEB2, CREB5, CRPPA, CRTC1, CSTB, CTDSPL, CUL2, CUL4A, CXorf66, CYTH2, DCX, DGAT1, DLG1, DMC1, DPT, DTD1, DYNC1I1, DYRK1A, EBF1, EFNA5, EGFR, EHHADH, EID1, EIF5, EME1, EMP2, EPC2, EPCAM, ERBB4, ERCC8, ETV3, FADS1, FAM131B, FAM53C, FAM78B, FAR2, FAT3, FAXC, FBN2, FBXW11, FBXW7, FCHO2, FGF5, FHL5, FIGN, FNDC3A, FOXA2, FOXC1, FPGT, FRMD7, FSD2, FXR2, FYB1, GALNT13, GALNT15, GANC, GARIN6, GARRE1, GAS2L3, GFRA1, GIPC2, GJC3, GMCL1, GOLGA1, GPATCH11, GPR161, GPR176, GPR34, GPR82, GREM2, GRHL2, GRIA4, GSTCD, GTF2I, GYS2, HACD2, HAPLN1, HHEX, HIGD2A, HLTF, HS3ST1, HSPA5, HTRA3, HYDIN, IDE, IGF1, IGF2, IGFBP3, IL5RA, INHBC, INKA2, INVS, ITGA4, ITGAV, ITPR2, JARID2, KANK4, KBTBD11, KCNAB1, KCNK2, KCTD4, KDM5A, KIF13B, KIF19, KLC1, KLF9, KLHL12, KLHL5, KLHL6, KLK7, KMT2D, KPNA1, LAMA3, LDAF1, LDHA, LGR4, LIX1, LRRC8C, LRRTM2, LRRTM3, LTAP1, LY75, MAF, MAGEB1, MAGOH, MALT1, MAP3K2, MAP3K20, MAP3K7, MAPK6, MARVELD3, MAZ, MBNL2, MCCC2, MCM9, MED23, MGME1, MLLT3, MMP16, MMUT, MND1, MOB1A, MOB3B, MRI1, MS4A3, MSI2, MSR1, MSTN, MUC21, MVB12B, NAALADL2, NDUFA5, NDUFV3, NEK11, NHLH2, NIPAL3, NIPSNAP3B, NLGN3, NLRP3, NMU, NRXN1, NXPE3, ODR4, OGN, ONECUT2, ORC5, OSBPL6, OSTC, OTOGL, OTUD4, P2RY1, PAK2, PALM2AKAP2, PANK1, PAPOLG, PARPBP, PARVA, PCDH7, PDE8B, PDS5A, PGM5, PHF19, PHF6, PHLDA1, PHYHIPL, PI15, PICALM, PIK3C2A, PIP5K1B, PLCB1, PLCH1, PLEKHA7, PLEKHH1, PNN, POU2F2, POU3F2, PPP2R2C, PPP4R3A, PREX2, PRKAA2, PRKACB, PRLR, PRPS1, PRPS2, PRRG1, PRUNE2, PSMC2, PTER, PTGER4, PTK2, PUS7L, RAB18, RAB2A, RALGDS, RANBP1, RANBP9, RAP2C, RASAL2, RASGRF2, REST, RGS5, RICTOR, RIMBP2, RIMOC1, RIPK2, RMI1, RNF144A, RNF19A, RNF207, RNGTT, RORA, RPL34, RPL36A, RRN3, RSBN1L, RTKN2, SCAI, SCP2, SDHC, SEC22C, SEC23IP, SEMA6A, SEPHS1, SFT2D3, SFTPB, SFXN1, SGCZ, SGIP1, SGO1, SH2D1A, SHANK1, SHISA9, SKIC3, SLAIN1, SLC10A3, SLC11A2, SLC13A1, SLC16A7, SLC25A13, SLC25A32, SLC2A12, SLC2A13, SLC4A7, SLC7A14, SLITRK4, SLTM, SMC4, SMIM21, SMTNL1, SNAPC5, SNRK, SNRNP48, SNX9, SOCS4, SOFU1, SORCS1, SORL1, SP1, SPARCL1, SPATA9, SPON1, SPPL3, SPTA1, SRGAP1, SRGAP2, SRP68, STAG2, STK17A, STK3, STXBP5, SUMO2, SYN2, SYNPO2, SYT4, SYTL5, TAFA5, TBC1D23, TBL2, TCN1, TEAD3, TEDDM1, TGFB2, THRSP, THSD7A, TIAM2, TMEM135, TMEM161B, TMEM184A, TMEM242, TMEM248, TMEM255A, TMEM39B, TMEM69, TMTC1, TNFRSF11A, TNFRSF8, TNIK, TNIP1, TPH2, TRDMT1, TRHDE, TRIM33, TRIM58, TRIM9, TSPO2, TTBK2, TUBGCP3, UBA5, UBE2G1, UGT3A2, UHRF2, UNC79, UQCRC1, USO1, USP13, USP15, USP38, USP43, USP49, VEGFD, VIRMA, VPS45, WBP1L, WDR77, WNK2, XDH, ZBTB24, ZBTB6, ZC3H15, ZDHHC21, ZDHHC5, ZFHX3, ZFP36L2, ZFP69B, ZNF124, ZNF155, ZNF254, ZNF267, ZNF292, ZNF320, ZNF430, ZNF483, ZNF502, ZNF569, ZNF615, ZNF704, ZNF737, ZNF764, ZNF91, ZRANB2
